Source: Rummagene, which extracts columns of genes from supplementary tables. Genes are given as human symbols even where the study used another organism, and not in the table's order.

Genes (227): KDM6B TSC2 ZNF23 POP1 FXYD3 POLE HAUS8 UBR3 TTN BAP1 CDKN1A ZFHX3 MED12 FAM8A1 AXIN1 BDH1 LATS1 PLCG1 BCOR KCNH6 TRIM64B UBR5 DACT3 WFIKKN2 TATDN2 GABRA3 ZNF469 ZNF3 MT-ND5 PLCG2 FBXL6 GSTM2 PTPRT COP1 DNAH11 MUC17 MYH7B CKMT2 TSC1 NLRC4 ZFAND4 RAI14 TET2 C1QTNF8 RBMXL3 COL6A3 SYBU GRIN2C INF2 IMPG1 TET3 ZNF775 SRRM2 TSC22D3 PXDN ZNF492 AHNAK2 WDFY4 TDRD5 KIF18B PRRT2 CARD9 NUF2 FH NCOR1 LIPK DPEP2 HNF1A TP53 CLEC18A DOCK2 FOXD4L5 MBLAC1 LCA5 TINAGL1 AGAP4 SDHB TREX2 RBM10 KDM5A LATS2 TENT5C DMXL1 ITGAM LAMB2 EPAS1 TRIM42 RECQL GRAMD1A FANCG PCDHGA11 SF3B1 MNMIP1 FHOD1 SACK1E PCNT ARID2 HMGN5 FGFR3 SORBS1 MUC5B HCN4 MYOD1 C1orf94 DVL1 EFCAB6 TGIF2LX SENP3 SREBF1 FPGS CYP7B1 SMAD4 PODNL1 FLT3 BRPF1 ANO8 CREBBP KRI1 SPATA2L RAPGEF2 BLTP1 TNXB RNF151 PRKCH PLEC SMC5 ASB16 LILRB1 ZNF709 JAK3 PAX5 ERG BMP2 RIN3 CPEB2 ZNF486 IL10 WIPF3 CPS1 STAG2 PDE1B SAGE1 AURKB OR5M3 NR1D2 CASKIN2 MYADM RGPD3 ZNF85 MET C4orf50 NPAP1 ARHGAP35 KDR NF1 SIPA1 CCKAR EP300 DIPK1B SCP2 TET1 TRDN TRAF5 USP43 ZC3H6 LOC102724197 COLGALT1 RIN1 CHRND SGK3 PTPN23 ARMCX4 SHROOM2 KDM6A DOCK10 TBX4 CD244 SKOR1 TRIM5 TCERG1L LDLRAP1 CRNKL1 ZC3H3 RSRP1 ADAMTS13 MTOR AIFM3 RAD54L IL17RB PTPRS CAPN10 SENP7 HS6ST2 TYMP OR52A5 NECAB3 FAM13B GJA3 CSPG4 NTRK1 ARHGAP4 NF2 CCDC190 KDM5C PREX2 PBRM1 ZNF658 ANK3 CMTM5 SPIRE2 PCDHB6 SPATA31A6 ARID1A IRS2 C6orf141 KCNJ6 NOTCH4 TPRN KCNA4 FAT1 ALDH4A1 RCAN1 LOXL3 SYNM SCAMP1 NPAS3 TPSB2
Column: NIHMS1788509-supplement-4.txt--Hugo_Symbol
Caption: modalities into a multi-institutional cohort. Mutations and CNAs from all patients are listed in **Supplementary Table 3**

Genes (134): BAP1 TRIM42 HNF1A SDHB USP43 PXDN NF1 FANCG AHNAK2 PAX5 C6orf141 RAD54L CHRND TTN IMPG1 ARMCX4 LATS1 C4orf50 TDRD5 BLTP1 DOCK10 TET2 PRR36 TSC2 MET OR5M3 HMGN5 ZNF23 SMC5 FH PCNT KCNH6 GSTM2 UBR5 LOXL3 NCOR1 SMAD4 EPAS1 NPAP1 JAK3 POP1 CCKAR RCAN1 FPGS COP1 NPAS3 MTOR DMXL1 SF3B1 TPSB2 RBM10 TRAF5 SREBF1 ANO8 TATDN2 PREX2 CREBBP OR52A5 PBRM1 CDKN1A NR1D2 PRRT2 DOCK2 PLCG2 IL17RB LIPK SGK3 KDR KCNA4 TSC1 CKMT2 ZNF775 RAI14 KDM5A KCNJ6 BCOR FAT1 ZNF709 IRS2 TET3 STAG2 TYMP CPS1 GJA3 POLE KDM6A PTPRT FLT3 PDE1B FGFR3 ARID2 ZNF85 TCERG1L CCDC190 SHROOM2 IL10 SIPA1 ITGAM ZNF492 ZFHX3 NF2 SYBU MUC17 KIF18B SPATA2L ERG COL6A3 NLRC4 ANK3 BRPF1 RBMXL3 NUF2 MYADM TET1 DIPK1B LATS2 SPATA31A6 SACK1E LCA5 TENT5C NOTCH4 LDLRAP1 AURKB KDM5C TP53 ZC3H6 ZFAND4 SCP2 GABRA3 MYOD1 EP300 CPEB2 MED12 SAGE1
Column: NIHMS1788509-supplement-4.txt--Gene
Caption: modalities into a multi-institutional cohort. Mutations and CNAs from all patients are listed in **Supplementary Table 3**

Genes (134): TENT5C ARMCX4 CPEB2 LCA5 EPAS1 NOTCH4 NPAS3 SYBU COP1 FANCG TET1 KCNH6 NCOR1 IL17RB BCOR FPGS BRPF1 ZC3H6 KDM5C NR1D2 TYMP RCAN1 NPAP1 GABRA3 OR5M3 CHRND NF2 PLCG2 MTOR TDRD5 FLT3 NLRC4 PREX2 ZNF492 LDLRAP1 FGFR3 OR52A5 PDE1B STAG2 ARID2 HNF1A AHNAK2 RAI14 POLE RBM10 TCERG1L AURKB SACK1E ZNF658 SREBF1 SPATA2L TTN KIF18B TRAF5 CCKAR SF3B1 PCNT LATS1 LIPK PBRM1 LOXL3 COL6A3 SMC5 KCNA4 TET2 ANK3 ZNF709 SAGE1 TET3 DOCK10 TRIM42 SDHB ANO8 KCNJ6 MET KDM5A PAX5 ERG SIPA1 LATS2 KDM6A IRS2 SHROOM2 PXDN SGK3 ITGAM PRRT2 ZFAND4 RBMXL3 TSC2 POP1 ZNF775 NF1 DOCK2 JAK3 GJA3 EP300 BAP1 C6orf141 IL10 MYOD1 PTPRT HMGN5 TPSB2 SMAD4 CPS1 CCDC190 CDKN1A BLTP1 ZNF23 TP53 CREBBP DIPK1B MYADM SPATA31A6 UBR5 SCP2 USP43 ZFHX3 FAT1 CKMT2 KDR MED12 RAD54L C4orf50 NUF2 FH TSC1 TATDN2 ZNF85 IMPG1 GSTM2 MUC17 DMXL1
Column: NIHMS1788509-supplement-4.txt--SYMBOL
Caption: modalities into a multi-institutional cohort. Mutations and CNAs from all patients are listed in **Supplementary Table 3**

Paper: PMC9464266
